Paper: PMC7062771
Gene lists read by software from the paper's tables and supplementary files (Rummagene). Names were converted to human gene symbols, whatever the organism studied; row order is not kept.

Column: 41598_2020_Article_61167.nxml--Unnamed_0
Caption: There was a noticeable difference in the production of pro-angiogenic/neurotrophic factors (HGF, FGF-**2**)  The effect of hypoxia on growth factor secretion by serum starved MSCs derived from different sources (pg/ml). Values are expressed as mean ± SEM (duplicates of 3 donors were used for each MSC source)21% O2VEGF-AFGF-2HGFNGFBDNFIL-6sICAM-1SDF-1αMCP-1
Genes (6): BDNF, CCL2, FGF2, HGF, IL6, NGF
